Paper: PMC7055080
Gene lists read by software from the paper's tables and supplementary files (Rummagene). Names were converted to human gene symbols, whatever the organism studied; row order is not kept.

Column: 12943_2020_1173_MOESM1_ESM.doc-4-Primers_for_ChIP_5_-3
Caption: between EZH2 expression and clinicopathologic features in UM patients was summarized in Supplementary Table **S1**  Additional file 1 Supplementary Table S1. The association between EZH2 expression and clinicopathologic features in UM. Supplementary Table S2. IC50 values of HMT inhibitors, μmol/L. Supplementary Table S3. Limiting dilution analysis in NOD/SCID mice with ALDH+, ALDH- or unsorted Omm1 cells. Supplementary Table S4. Limiting dilution analysis in NOD/SCID mice with or without GSK126 treatment. Supplementary Table S5. Primers for ChIP and qPCR
Genes (8): ARHGDIG, BAX, BBC3, DAB2IP, DVL2, EZH2, PMAIP1, TP53
